Paper: PMC10063624
Source: Rummagene, which extracts columns of genes from supplementary tables. Genes are given as human symbols even where the study used another organism, and not in the table's order.

Column: 41523_2023_524_MOESM2_ESM.xlsx-RPA_complex-Unnamed_7
Caption: on reasonable request. Primary datasets generated during the study are available in Supplementary Data **1**  Data set 1
Genes (136): FOXG1 FTHL17 SLCO4C1 ACTL6B IAPP NEUROD1 CHGA ELAVL3 HORMAD1 POU4F1 PAGE2 TLX3 CSH2 VGLL1 KLHL1 IGF2BP3 TMEM74 CLDN10 ART3 FABP7 CEACAM5 MAGEA4 PRR27 C11orf86 OLFM3 TCEAL2 PAGE2B DCX ADD2 XAGE2 ACBD7 TEX15 UCN3 OPRK1 DPYSL5 NKX1-2 SLC18A3 NCAN SPSB4 CPLX2 OXGR1 NOL4 ANKRD34B GJD2 UGT2B4 MAGEB4 ECEL1 FGF21 LRTM2 MGAM2 MT1H CYP2A13 PSAT1 SERPINA6 PRSS33 MAPK4 MMP12 MAP7D2 NPY1R IP6K3 INA RNF182 SAGE1 NPY5R FOXI3 SOX8 TMEM179 ADCY8 FDCSP ZNF722 PROKR2 BPIFA1 CYP2A6 COMMD3-BMI1 PABPC1L2B GRIA1 ALX3 MAGEA3 VXN IL12RB2 E2F7 CPA6 SLC30A8 GRIA2 SERPINB7 MAGEA6 MAGEA10 SLC6A15 KIF1A CLDN6 PDX1 C1QL4 ASCL1 CHGB SSX1 SCG3 SH3GL2 DMRT1 TFF2 NXPH2 MSLN CTAG2 MAGEA12 TLX1 CSAG1 MYO3A BRINP2 ZBTB8B UGT8 AGTR1 NMU TMSB15A TRIM67 CNTN5 CARTPT NEUROG2 DSG1 TBXT CCKBR KRTAP3-3 CDH18 CT45A10 PRDM13 GFRA3 DAB1 FGF10 OR8A1 GABRA3 HTN1 GNG4 IGFBPL1 NSG2 KBTBD12 FBN3 PEX5L CYP2A7

Column: 41523_2023_524_MOESM2_ESM.xlsx-RPA_complex-Unnamed_11
Caption: on reasonable request. Primary datasets generated during the study are available in Supplementary Data **1**  Data set 1
Genes (135): MSLN IGF2BP3 MMP12 NEUROG2 VGLL1 CCKBR OR8A1 MAPK4 COMMD3-BMI1 MAGEB4 MAGEA12 CDH18 SLC6A15 PROKR2 CSH2 TMEM74 PRSS33 MAGEA6 C1QL4 FABP7 SCG3 PEX5L FGF10 TRIM67 SLC18A3 ACTL6B PDX1 MT1H DMRT1 GFRA3 GNG4 INA IP6K3 ECEL1 ZBTB8B TLX3 ADCY8 NOL4 RNF182 NSG2 OPRK1 ELAVL3 GABRA3 NMU CLDN10 CYP2A13 KIF1A FOXI3 CYP2A6 ANKRD34B PABPC1L2B TMSB15A MAGEA10 NXPH2 IGFBPL1 SOX8 CT45A10 TCEAL2 IL12RB2 CPLX2 TBXT SLCO4C1 VXN PAGE2B IAPP MAGEA4 CHGA KBTBD12 ASCL1 NPY5R BPIFA1 SERPINA6 FOXG1 XAGE2 SAGE1 DCX NCAN AGTR1 KRTAP3-3 PRDM13 CARTPT CHGB FBN3 C11orf86 DAB1 TFF2 MAGEA3 FGF21 CEACAM5 CNTN5 DPYSL5 NEUROD1 SLC30A8 DSG1 ADD2 SH3GL2 HORMAD1 FTHL17 MGAM2 CSAG1 UGT8 GRIA1 TLX1 OLFM3 ALX3 NKX1-2 GJD2 ACBD7 NPY1R TEX15 E2F7 MAP7D2 HTN1 GRIA2 POU4F1 TMEM179 BRINP2 SERPINB7 ART3 UGT2B4 OXGR1 PAGE2 CPA6 FDCSP CYP2A7 LRTM2 SSX1 SPSB4 KLHL1 PSAT1 CTAG2 UCN3 MYO3A PRR27 CLDN6

Column: 41523_2023_524_MOESM2_ESM.xlsx-RPA1-Unnamed_7
Caption: on reasonable request. Primary datasets generated during the study are available in Supplementary Data **1**  Data set 1
Genes (360): CWH43 CHRNB2 CDCA2 SLAIN1 KIF14 IL17REL CAMKV TAFA4 ANK1 ANLN RFX4 ASPM HTR6 MORC1 MAP2 DLX6 PCDH8 ZNF729 SERPINB7 ANKRD63 GDF5 E2F7 CLEC6A TBXT GABBR2 TMEM271 LHX2 NR2E1 ZBTB8B SIX3 CHRDL2 CLEC2L ACP7 CT45A10 IL21 IRS4 FABP7 SFRP1 GPR156 DSC3 LGR6 FRMD3 CDH19 DEK PCDH11X SPHKAP POU3F2 TAFA3 LEFTY2 SYT4 LGR5 ABCA13 ORC1 PPARGC1A ELAVL2 ELAVL3 CLDN10 POM121L2 CLDN16 TMEM74 MYO3B SH3GL3 KANK4 ZNF560 SLC22A16 CCDC92B TUNAR SCML2 SLC15A1 FUT5 SLCO5A1 TRIM43 ZNF679 LDHB CYP2A6 UNC13A GPR55 HAO1 KLHL34 TEX15 MMP12 KRT79 COL9A3 SACK1D KLK6 MTNR1A RUMY2 CYP27C1 KRT4 FDCSP MAGEA4 DNER ITPRID1 DEPDC1 MAGEA9 ACTL8 MAGEB4 ZNF716 NKX1-2 KCNB2 GPR12 MAP3K21 MAEL COCH BPIFA1 OTOP1 FOXI3 SCRG1 DRD2 PLCH1 GFRA3 ANXA8L1 CLDN6 PRR27 ETNPPL PEX5L GABRQ PNMA5 UNC80 MGAM2 USP1 CHGB TRPM8 CSN1S1 CYP2A13 TLX1 MAGEA10 PRR18 NR5A1 LRRC14B TRIM10 ZFP42 PHF24 MAGEA6 SEPTIN3 UBD GDPD2 C4orf51 NCAN OLAH GSTA1 ELF5 IL36RN IL12RB2 TDRD12 PPDPFL DDN NXPH2 NMU TLX3 PAGE1 NMNAT2 RNF150 PDCL2 TMEFF1 GJD2 MCM10 KIF1A DLK1 NOL4 MYOD1 VSTM5 CKAP2L ZNF722 MYBPC1 TFCP2L1 PDX1 EPHA7 CPLX2 POU4F1 PRDM13 CCKBR SRSF12 KCNQ5 SLC39A12 MMP20 SSX1 MMP7 RAD51AP1 HCN4 C1QL2 SLC38A3 DSC2 HTN1 PRSS2 SPIB XAGE2 GABRG3 FBN3 SLC2A12 VRTN IGFBPL1 CHGA XKR7 PLP1 RLBP1 STAC FOXC1 ALX1 CXCL5 SEC14L4 CNTN5 HMSD SLC26A9 SLCO1A2 PSAT1 EHF DSG1 SLC6A15 ESX1 C11orf86 BMAL2 CSH2 BPI SYNM IL22RA2 AMER3 TMSB15A MATN4 LALBA NWD1 DSG3 EN1 SPMIP9 IAPP SERPINB5 CSAG1 ALX3 DPYSL5 SAGE1 RNF182 IP6K3 PRR11 RIPPLY2 EXO1 PIMREG MPZ OTX1 B3GNT5 ETV3L TTPA ACBD7 SLC6A17 SMTNL2 CHRM3 CAPN6 CTAG2 SHC4 CHST4 XK CSN2 GABRA3 ART3 INA CCNE2 SCRT2 SLC6A11 FGF9 MARCO ZNF280B GABRP ZNF488 VXN CDCA7 OCA2 PAGE2B SLCO4C1 PASD1 IGF2BP3 DMRTB1 PKP1 ANTXRL KRT77 KBTBD12 GPR149 HORMAD1 MAP7D2 OGDHL FGF21 RAX OTOGL TMEM213 TRIM67 ZP4 DMRTA2 MAGEA12 PRSS33 PPP1R14C UGT8 CT83 MAPK4 PRSS3 UCN3 OXGR1 LOXL4 PM20D2 COX7B2 COL9A1 MYO3A EPHX3 OPRD1 KLHL38 MAGEB1 TBX20 PAGE2 UBE2U BCL11A DCHS2 ADGRG2 PROM1 TMEM178B KCNK5 PTX3 ADD2 SOX8 PROKR2 EMILIN3 MRGPRE ALKAL1 HRK CYP2A7 FOXG1 OPRK1 NSG2 LGSN RHEX HASPIN LEMD1 CRHR1 SLITRK1 AVPR1B CRLF1 A2ML1 KIF15 QRFPR NLRP7 SH3GL2 CD177 FOXM1 CLSPN RNF222 ODAM DMRT1 PRSS12 SCG3 TCEAL2 KIRREL2 ACTG2 ANKRD1 ALKAL2 SPSB4 MOG MAGEA9B ACSL6 SNAP91 NEUROD1 MAGEA3 C1QL4 NPY5R TTK

Column: 41523_2023_524_MOESM2_ESM.xlsx-RPA1-Unnamed_11
Caption: on reasonable request. Primary datasets generated during the study are available in Supplementary Data **1**  Data set 1
Genes (357): CLEC6A MARCO RUMY2 CHST4 B3GNT5 KLHL34 PIMREG MMP20 IGFBPL1 KIRREL2 OGDHL CDCA2 PRSS33 NEUROD1 CXCL5 SRSF12 CHRM3 MAP2 BMAL2 SYT4 TCEAL2 KIF15 TRPM8 RNF182 ANK1 XAGE2 CCNE2 ASPM MAGEA6 ETV3L SH3GL2 ACP7 CSH2 SLC6A17 KLHL38 CSN1S1 OTX1 DMRTA2 GFRA3 SLC6A15 MAGEA10 DCHS2 CLEC2L GDF5 TTK FABP7 ADGRG2 TMEM213 PCDH8 GABRQ GSTA1 PPDPFL TTPA SCRT2 ZNF679 RIPPLY2 NMNAT2 HMSD ZBTB8B MPZ SH3GL3 CLDN10 ACSL6 OTOP1 NR5A1 HORMAD1 POU3F2 PDX1 FDCSP DRD2 KANK4 FGF21 ANTXRL SAGE1 LALBA TMEM74 PRR18 SSX1 MAPK4 NCAN PCDH11X DMRTB1 SLC2A12 ZFP42 SEC14L4 GDPD2 C1QL2 TDRD12 MGAM2 SCG3 SLC15A1 PROKR2 FOXI3 PHF24 C4orf51 IGF2BP3 IL17REL AMER3 BCL11A SCRG1 ZP4 INA MAGEB1 ACTL8 ZNF280B KRT4 ART3 CSN2 COL9A1 TBXT LRRC14B FOXM1 POU4F1 ESX1 SLC39A12 SPMIP9 RAD51AP1 MAEL ZNF716 PROM1 ACBD7 SCML2 ALKAL1 NMU MORC1 MRGPRE MAP7D2 TLX1 UBE2U HASPIN TRIM10 E2F7 SHC4 DSC2 GABRA3 CLDN6 GJD2 KCNB2 MCM10 ALKAL2 MAGEB4 KIF1A CCKBR TMEM178B RNF150 RFX4 ODAM TAFA3 C11orf86 CLDN16 OLAH RHEX NWD1 OPRK1 MOG TEX15 TBX20 ACTG2 XK MAGEA9B NR2E1 COCH DPYSL5 GABRP DSC3 MAGEA12 DLK1 DNER IL12RB2 LGR6 SERPINB7 CYP2A13 LDHB EPHX3 IRS4 SMTNL2 FRMD3 CHGB PPP1R14C CYP2A6 NSG2 NKX1-2 FUT5 OXGR1 VRTN TLX3 VSTM5 CT45A10 UCN3 TMSB15A IL22RA2 GABBR2 UBD GPR12 ZNF488 PRSS2 SLC6A11 DEPDC1 DSG3 OCA2 ANKRD63 CT83 CCDC92B IP6K3 ZNF729 MATN4 PAGE1 SLITRK1 ITPRID1 GABRG3 ADD2 HCN4 MAP3K21 TAFA4 UGT8 KRT79 SPHKAP SLAIN1 CWH43 KCNQ5 POM121L2 QRFPR RLBP1 LGSN ANLN SLC22A16 NXPH2 KLK6 MYO3B CHGA IAPP SERPINB5 CYP27C1 PNMA5 LOXL4 UNC80 BPIFA1 FBN3 MYOD1 FOXC1 MAGEA9 PEX5L LEMD1 PM20D2 PLCH1 SPSB4 CAMKV CDH19 CHRNB2 CYP2A7 PASD1 TFCP2L1 MMP7 MAGEA3 LEFTY2 GPR156 RAX COL9A3 PAGE2B XKR7 LGR5 CAPN6 HTN1 CPLX2 IL21 ETNPPL SIX3 MYBPC1 FOXG1 HRK PRR11 KRT77 EMILIN3 PRSS12 CSAG1 FGF9 AVPR1B C1QL4 DSG1 ELAVL2 SLCO1A2 PPARGC1A SFRP1 TUNAR PLP1 ZNF560 NLRP7 ALX1 KBTBD12 ELAVL3 DDN PRSS3 CHRDL2 EPHA7 PSAT1 CNTN5 ABCA13 PRDM13 TRIM43 CD177 OPRD1 CDCA7 SLC26A9 GPR55 EHF SACK1D PDCL2 NPY5R UNC13A DEK SOX8 MAGEA4 CLSPN VXN HAO1 PTX3 ANXA8L1 HTR6 CRLF1 TRIM67 ANKRD1 STAC PKP1 ELF5 CTAG2 OTOGL EN1 KIF14 USP1 MYO3A MMP12 TMEFF1 ALX3 DLX6 ORC1 SLC38A3 SPIB SLCO5A1 CKAP2L KCNK5 DMRT1 SNAP91 IL36RN A2ML1 NOL4 SLCO4C1 RNF222 SYNM CRHR1 PRR27 GPR149 EXO1 MTNR1A COX7B2 BPI LHX2 PAGE2

Column: 41523_2023_524_MOESM2_ESM.xlsx-RPA2-Unnamed_7; 41523_2023_524_MOESM2_ESM.xlsx-RPA2-Unnamed_11
Caption: on reasonable request. Primary datasets generated during the study are available in Supplementary Data **1**  Data set 1
Genes (116): MAP7D2 TMSB15A LALBA ODAM PTX3 MAPK4 CSH2 FMR1NB MGAM2 NEUROD1 PPP1R14C PABPC1L2B CYP2A13 IL12RB2 ARHGAP36 CACNG2 SCRT2 XAGE2 TMEM156 CHGA KIF1A AGTR1 MUC7 CYP2A6 DCAF12L1 GNG4 CMTM5 CRTAC1 SPIB SLC6A15 SBSN ELAVL3 MYBPC1 ESX1 SH3GL2 HELT IL21 HORMAD1 MAGEA4 HMSD CLEC6A KCNC2 SCG3 KLK6 SERPINB7 SOX14 POU4F1 PKP1 CD207 TLX3 DPYSL5 SERPINA6 BPI SP9 UBE2U MATN4 RGR CXCL5 TEX15 GFRA3 TBXT GPR6 CYP2A7 C1QL2 FGF10 TCN1 COL9A1 NOL4 PDX1 KBTBD12 SOX8 EN1 CD1A FABP7 NKX1-2 UGT8 FDCSP DMRT1 NLRP5 ASCL1 MSLN C1QL4 PRDM13 PROKR2 CR2 GABRA4 XIRP2 GRIA1 ALX1 C11orf86 ART3 ZBTB8B IAPP KRT77 MYO3A FBN3 CDH19 GPR12 CARTPT ZNF560 KRTAP3-3 LCE1A LYPD5 VGLL1 TMEM74 INA NXPH2 KLHL1 TLX1 RIPPLY2 RFX4 OTOP1 OXGR1 SIX3 TCEAL2 RNF182
